Gene lists read by software from the paper's tables and supplementary files (Rummagene). Names were converted to human gene symbols, whatever the organism studied; row order is not kept.

Genes (9): PBX4 SAMM50 MAU2 PNPLA3 GMIP TM6SF2 NCAN HAPLN4 MRC1
Column: hc9-8-e0487-s003.docx-8-Supplemental_Table_ANNOVAR_and_RegulomeDB_query_results_for_variants_in_LD_with_lead_SNPs_6

Paper: PMC11227360
